Paper: PMC13781856
Gene lists read by software from the paper's tables and supplementary files (Rummagene). Names were converted to human gene symbols, whatever the organism studied; row order is not kept.

Column: 41398_2026_4361_MOESM1_ESM.docx-1-Gene_name
Genes (74): ABAT, ALDH5A1, CALM1, CALML5, CAMK4, DLG4, GAD1, GAD2, GLS, GLUD1, GLUD2, GLUL, GNB1, GNB1L, GNB2, GNB3, GNB5, GNG10, GNG11, GNG12, GNG13, GNG2, GNG3, GNG4, GNG5, GNG7, GOT1, GOT1L1, GOT2, GRIA1, GRIA2, GRIA3, GRIA4, GRID1, GRID2, GRIK1, GRIK2, GRIK3, GRIK4, GRIK5, GRIN1, GRIN2A, GRIN2B, GRIN2C, GRIN2D, GRIN3A, GRIN3B, GRINA, GRIP1, GRM1, GRM2, GRM3, GRM4, GRM5, GRM6, GRM7, GRM8, HOMER1, HOMER2, HOMER3, PICK1, SLC17A1, SLC17A2, SLC17A6, SLC17A7, SLC17A8, SLC1A1, SLC1A2, SLC1A3, SLC1A4, SLC1A6, SLC1A7, SLC38A1, SUCLG2

Column: 41398_2026_4361_MOESM1_ESM.docx-2-Gene_name
Genes (128): ABAT, ADCY1, ADCY10, ADCY2, ADCY3, ADCY4, ADCY5, ADCY6, ADCY7, ADCY8, ADCY9, ALDH5A1, ALDH9A1, AP1B1, AP1G2, AP2A1, AP2A2, AP2B1, AP2M1, AP2S1, CACNA1A, CACNA1B, CACNA1C, CACNA1D, CACNA1E, CACNA1F, CACNA1G, CACNA1H, CACNA1I, CACNA1S, CACNA2D1, CACNA2D2, CACNA2D3, CACNA2D4, CACNB1, CACNB2, CACNB3, CACNB4, CACNG1, CACNG2, CACNG3, CACNG4, CACNG5, CACNG6, CACNG7, CACNG8, CATSPER1, CATSPER2, CATSPER3, CATSPER4, DNM1, GABARAP, GABBR1, GABBR2, GABRA1, GABRA2, GABRA3, GABRA4, GABRA5, GABRA6, GABRB1, GABRB2, GABRB3, GABRD, GABRE, GABRG1, GABRG2, GABRG3, GABRP, GABRQ, GABRR1, GABRR2, GABRR3, GAD1, GAD2, GNA11, GNA12, GNA13, GNA14, GNA15, GNAI1, GNAI2, GNAI3, GNAL, GNAO1, GNAQ, GNAS, GNAT1, GNAT2, GNAZ, GNB1, GNB1L, GNB2, GNB3, GNB4, GNB5, GNG10, GNG11, GNG12, GNG13, GNG2, GNG3, GNG4, GNG5, GNG7, GPHN, GPR37, KCNH2, KCNN1, KCNN2, KCNN3, KCNN4, KCNQ2, KCNQ3, MRAS, NSF, OPN1SW, RPS27A, SLC32A1, SLC6A1, SLC6A11, SLC6A12, SLC6A13, UBA52, UBB, UBC, UBD, UBQLN1
